Source: Rummagene, which extracts columns of genes from supplementary tables. Genes are given as human symbols even where the study used another organism, and not in the table's order.

Genes (95): AMER1, KCNJ11, RXRA, AVPR1A, TOMM40, KPNA3, BCL2L2, GPR176, GATAD2B, NUP50, TRIP11, IPCEF1, IL1RAPL1, RPL15, ITGB1, PACS1, TGFB2, CDK1, FGF9, PSMC2, RPS6KB1, RHOBTB3, SLC7A11, HAS2, EIF4G2, BCL2L11, SLC43A2, PTK6, HM13, SGSM1, ADCYAP1, CD55, F2RL3, HEY2, IL6R, RARA, PARP1, SLC26A2, TFAP2B, CCNT1, ZNF551, HNRNPA1, MSN, TRIM5, GEMIN6, RAB1A, NUP42, PDGFB, RRAS2, RPL27A, CYP1A2, HES7, PSMB2, CCNE2, MAGT1, IRAK1, ZDHHC24, ADAMTS18, SPOP, ZNF354B, AHCYL2, CTNND1, IL1B, SLC1A7, BRMS1, CRK, ABI2, ZDHHC5, PTAFR, WIPF2, PARD6B, TFAP2A, ENPP1, EGFR, CENPQ, POLR3G, MAP3K7, RASGRP1, STAT2, POU2F1, MBD2, AGTRAP, LBR, ZNF703, ZNF285, TMEM70, BAK1, SDC4, PTPN12, BTC, CBX2, RELA, PARP15, MACF1, OTUD5
Column: 41598_2023_47751_MOESM1_ESM.xlsx-miRNA_-_mRNA-miRNA
Caption: by these 5 miRNAs, gene enrichment analysis was performed using DAVID web server (Fig. **1**)  Supplementary Table 1

Genes (411): ELOVL5, HM13, RPL15, AQR, KIAA1614, UROS, ANKRD33B, ATXN1, MIGA1, ZNF551, TCEANC2, SDC4, UQCR11, CRCP, MTMR3, TFAP2B, NETO2, SZT2, PRR13, IL6R, SLC1A7, RAI1, TMEM70, P2RX3, POU3F1, PDIK1L, GRK3, VSTM4, ARHGAP40, CCNE2, ZNF703, LSM4, WIPF2, OTUD5, UNC5B, GDPD5, UGDH, TXNL1, ZNF573, EGFR, RPL27A, RARS2, CYP1A2, F2RL3, MARCHF9, ZBTB8B, LDOC1, NUP50, CPNE5, LDLR, TRIM72, ZNF106, BLCAP, RIMOC1, MUC17, INTU, SBNO1, ITGB1, RFFL, PTAR1, DSG3, FEM1A, OLFML2A, MOB4, DAB2, FKTN, MCM8, ZSWIM7, PTAFR, GAS7, ABI2, CRK, SPIRE2, PAPLN, HIF1AN, HNRNPA1, HMGB1, LAX1, ZNF843, ACTBL2, TES, KCTD20, EIF4G2, RAB10, GREM1, KIF3B, ZNF486, CAMKV, CKAP2L, UBE2Q1, AVPR1A, PIWIL1, IPCEF1, CD55, TSC22D2, UGGT1, CARD8, PRRC2C, TRIM5, C11orf98, FBXO31, PDE12, MAP3K10, ZNF354B, FBXL3, TXNDC16, GPR63, SEPTIN5, PACS1, RRAS2, TMEM101, TOMM40, RNF115, REL, SMU1, PSMC2, STARD7, ZNF345, ZNF223, CARD10, PDLIM5, CREBZF, BAK1, INKA2, CACNG7, KCNJ6, SEMA3E, TIMM29, ATF7IP, EOGT, RPS6KB1, CYP3A5, CDC14B, REPS1, GATC, MAP3K20, ADGRF1, IL1B, BACE2, PLCL1, FANCM, PTGS1, ABHD17B, PLXDC2, VAV3, ENOX1, YIPF4, BIVM, RHOBTB3, CSRP1, PGM2L1, GTF3C6, RXRA, ERI1, MYPN, SLC8A1, AMER1, BCL2L11, CYP20A1, KIF27, ENO4, ZFP82, HAS2, ANP32E, PLAG1, YY1, FAM107A, HEY2, HIPK3, ERCC6L, TFAP2A, ERO1A, PDGFB, SAR1A, HPCAL1, PLPP3, ZNF556, IHO1, HSPE1-MOB4, ZNF91, GXYLT2, LRRC57, LRATD2, ZSCAN22, ZFHX4, LGSN, DSE, ORAI2, DNAJC10, PHLDA3, RREB1, TGFB2, ZNF234, SOBP, PARD6B, IL10RB, MAP3K7, LHX1, SLC30A5, KPNA3, PHYHIP, NQO2, NUP42, POLR3G, NDUFAF3, FZD2, GPRIN1, PARP15, FNBP1, SLC35F5, SLC7A14, NEUROD2, PTGES2, CDK1, LTAP1, CCNT1, MBD2, SLC25A15, RIMKLA, AKR1D1, ADCYAP1, RASGRP1, ADAMTS18, ZNF285, MSMO1, ARMC10, GATAD2B, CTC1, ZFP30, SLC38A2, THAP6, ZNF100, CYP2B6, IL1RAPL1, HMGN2, MSANTD4, LRRC58, CCDC43, NUDT3, KCNJ11, TAF8, ZNF749, RAB8A, MACF1, MRM3, GK5, SMYD1, JARID2, C3, KLHDC8B, ARPIN-AP3S2, PABPC1, YOD1, RNF24, TOMM20, SLC35E1, SLC7A11, CENPQ, CFAP300, CPEB4, UBXN2A, ZDHHC5, TRIP11, ANKRD49, TATDN2, BTC, TRIM67, RGS12, MYLK3, RDH10, PTPN12, LRTOMT, TM4SF5, HAUS5, STAT2, RNF157, IWS1, INO80, CDNF, BAZ2B, KCTD21, ECSIT, DCP1A, KY, LPP, BCL2L2, DOK6, HES7, PDE4C, SREK1, RAB11B, SREK1IP1, PARP1, BKGD, NDUFV3, ABHD2, AASDHPPT, PRNP, TVP23C, GPBP1L1, KCNK6, QSER1, GEMIN6, RAB1A, ZNF70, DNAH17, NPHP3, SLC39A10, CHCT1, MTMR12, VKORC1L1, ZMYM1, TRMT5, RYBP, MCTS1, KANSL3, DNAAF10, LRRC40, POU2F1, TRAPPC2, RNF222, ZC2HC1C, SELPLG, PRPF4, SNRPD3, ZNF805, SLC26A2, APOL6, CABP4, NUFIP2, PTK6, MTFR1L, RBM3, TPCN2, ERAP2, NR2C2, RELA, RRAGD, TAS2R5, ENPP1, POLR3F, DSN1, SPOP, ZDHHC24, SGSM1, AP3S2, PSMB2, CRISPLD2, UFM1, PAX6, PRDX3, CPS1, SAMD8, LIMD1, VSNL1, TMEM106B, MSN, RAD18, MRPS16, EIF2S3, LBR, CBX2, LIMS1, TMEM47, FFAR2, FGF9, SERTAD2, RAB3B, CTNND1, GAN, CBR1, PTPRF, WIZ, CCDC71L, SLC8A3, DESI1, CYB5D1, GPR176, MESD, PRR11, XKR7, MRPL36, SLC43A2, NWD1, CLIC5, PACRG, ZNF554, TYRP1, ZDHHC6, CDC50B, STK26, RBM43, LRP10, EFEMP2, ZNF419, BRMS1, MAGT1, SRSF2, DTWD2, LRRTM2, ALG14, SF3B1, LRFN1, AGTRAP, PPIL1, IRAK1, STOX2, RARA, ATXN7L3B, AHCYL2, STK36
Column: 41598_2023_47751_MOESM1_ESM.xlsx-miRNA_-_mRNA-mRNA
Caption: by these 5 miRNAs, gene enrichment analysis was performed using DAVID web server (Fig. **1**)  Supplementary Table 1

Paper: PMC10695945
